Paper: PMC12500877
Gene lists read by software from the paper's tables and supplementary files (Rummagene). Names were converted to human gene symbols, whatever the organism studied; row order is not kept.

Column: 41398_2025_3585_MOESM2_ESM.xlsx-Table_S11-Table_S11_Genes_mapped_to_candidate_SNPs_shared_between_T2DM_and_MDD
Genes (622): ABCA1, ABCB9, ABCG1, ABHD14B, ACADS, ACHE, ACP2, ACTR10, ACVR2A, ADARB1, ADCY4, ADK, AGBL2, AGFG2, AKAP6, ALAS1, ALDOC, ALG10, ALOXE3, AMIGO3, AMN, AMT, AMZ2, ANAPC4, ANK1, ANKK1, ANKRD7, AP3M1, AP4M1, APEH, APH1B, ARIH2, ARL6IP4, ARSG, ATG13, ATG16L1, ATP11B, ATP5MJ, ATP6V0A2, ATRAID, ATRIP, AURKB, AUTS2, AVIL, B3GAT3, B3GNT2, B3GNT4, BAG5, BEST1, BIRC2, BORCS6, BPTF, BSN, C10orf105, C12orf43, C17orf58, C18orf54, C1QTNF4, C3orf62, CABP1, CACNA1I, CACNA2D2, CAD, CADM1, CAMKK2, CAMKV, CCDC121, CCDC17, CCDC170, CCDC51, CCDC62, CCDC71, CCDC73, CCDC92, CCR3, CCR9, CD164, CDC42BPB, CDCA7, CDHR4, CDK2AP1, CDKN2C, CELF1, CELSR3, CGREF1, CHD3, CHN1, CHST10, CIAO2A, CIMAP1C, CIMIP7, CIRSR, CKB, CLDN25, CLDN3, CLIP1, CLIP2, CNPY4, CNTROB, COA8, COMMD1, COMMD4, COMTD1, COPS6, COQ5, COX4I1, COX6A1, CSK, CSKMT, CSTPP1, CTC1, CTTNBP2, CYB561D2, CYP1A1, CYP27A1, CYP2W1, CYP3A4, DAG1, DAGLA, DALRD3, DAND5, DAPK2, DDX55, DENR, DEPDC7, DHCR24, DHRS12, DIABLO, DIPK1A, DIS3L2, DNAH1, DNAJC1, DNASE2, DNM1L, DOCK9, DPEP2, DPEP3, DRD2, DUSP13B, DUSP29, DUSP7, ECEL1, ECHDC2, EEF1G, EEPD1, EFHD1, EHBP1, EIF2B1, EIF2B4, EIF3B, EIF3D, EIF3M, EIF4E2, EIF4H, EIF5, ELFN1, ELL, EML3, EPHB1, EPHB4, EPHX4, EPO, EPS15, ESR1, EVI5, FADS1, FADS2, FADS3, FAF1, FAM120A, FAM120AOS, FAM180B, FAM228B, FARP1, FARSA, FBXL22, FBXO24, FDFT1, FEN1, FGD3, FIS1, FNBP4, FNDC4, FOLH1, FOSL2, FTH1, FXR2, GAL3ST4, GALNT1, GALNT17, GATC, GCDH, GCKR, GCOM1, GFM1, GIGYF1, GIGYF2, GINS4, GLMN, GLT8D1, GLYCTK, GMPPB, GNAI2, GNAT1, GNB2, GNL3, GOLGA6D, GOLGA7, GOLPH3L, GPAT4, GPC5, GPER1, GPN1, GPR155, GPR62, GPX1, GRAMD1C, GTF2H3, GTF2IRD1, GTF3C2, HEMK1, HERC1, HES7, HIGD2A, HIP1R, HIVEP2, HMGCS1, HMGXB4, HNF1A, HOOK2, HTR3A, HTR3B, HTRA1, HYAL1, HYAL2, HYAL3, IFRD2, IFT172, IGSF10, IHO1, IL20RB, IMP3, IMPDH2, INCENP, INKA1, INPP5D, INSIG1, INTS1, IP6K1, IP6K2, IQCE, IQSEC3, IRAG1, ISL2, ISLR2, ITGB2, ITGB6, ITIH1, ITIH3, ITIH4, KAT6B, KBTBD4, KCNAB3, KCND2, KCNJ13, KDM2B, KDM6B, KHK, KIF26A, KIF5C, KLC1, KLHDC8B, KMT5A, KNTC1, KPNA2, KRABD2, KRTCAP3, KY, KYNU, LAMB2, LAMP2, LBHD1, LIMK1, LINGO1, LONRF2, LOXL1, LRCH4, LRFN1, LRFN2, LRRC10B, LSM8, LSMEM2, LXN, MAD1L1, MADD, MAFK, MAML3, MAN2B1, MAN2C1, MAP1LC3A, MAPKAPK3, MAPRE3, MARK3, MBD5, MBNL1, MCM7, MDGA2, MEPCE, MFSD1, MGST2, MLEC, MLF1, MLXIP, MNS1, MOGAT3, MON1A, MOSPD3, MPHOSPH9, MPI, MPV17, MRM2, MRPL33, MSL2, MSRA, MST1, MST1R, MT2A, MTA2, MTCH2, MTF2, MTRFR, MUSTN1, MYBPC3, MYBPH, MYH10, MYLIP, MYRF, NAA15, NAA38, NAA80, NAALADL2, NAT16, NCF4, NCK1, NCKIPSD, NDUFAF3, NDUFC1, NDUFS3, NEGR1, NEIL1, NEK4, NEU2, NFIL3, NGEF, NICN1, NINJ1, NISCH, NKX6-3, NLGN1, NME6, NMS, NNMT, NPEPPS, NPRL2, NR1H3, NRBP1, NRDC, NT5DC2, NUDT1, NUP160, NXPE2, NYAP1, OASL, OGFOD2, OLA1, OPCML, OR4A47, ORC4, OTX1, P2RX4, P2RX7, P2RY12, P4HTM, PAFAH1B2, PALLD, PANX2, PAQR6, PAQR8, PARP3, PARVB, PBRM1, PCCB, PCOLCE, PDCD6, PDCD7, PDCL3, PDK1, PDK2, PER1, PFAS, PHF2, PICALM, PILRB, PITPNM2, PKHD1, PLA2G1B, PLB1, PLD3, PLET1, PLIN4, PLOD3, PLXNB1, PML, POFUT2, POM121, POP5, POP7, PPCDC, PPM1G, PPM1M, PPP1CB, PPP1R13B, PPP2R3A, PRKCB, PRRG4, PSMD14, PSMG3, PSTPIP1, PTK2B, PTPMT1, PTPN9, PTPRJ, PTTG1IP, PTX3, QARS1, QPCT, QRICH1, QSER1, RAB27B, RAB8B, RAD23A, RANGRF, RAPSN, RARRES1, RASGRP1, RASSF1, RBKS, RBM5, RBM6, RBMS1, RCOR1, RELN, RFC2, RFT1, RFX7, RGL2, RHOA, RILPL1, RILPL2, RNASEH2A, RNF10, RNF123, RPAP2, RRP9, RSRC1, RSRC2, SACM1L, SAMD8, SAP25, SATB1, SBNO1, SCAMP5, SCD, SCGB1A1, SCGB1D4, SCOC, SCRN3, SEMA3F, SF3B6, SFMBT1, SFRP1, SHBG, SHOX2, SIN3A, SIRT4, SLC12A9, SLC22A1, SLC25A20, SLC25A35, SLC35A5, SLC35G2, SLC39A13, SLC4A1AP, SLC5A6, SLC6A12, SLX9, SMOX, SNORC, SNRNP35, SNUPN, SNX1, SNX17, SNX33, SNX8, SOFU1, SORCS3, SOX2, SP9, SPACDR, SPATA31H1, SPCS1, SPG21, SPI1, SPINK8, SPPL3, SQLE, SREBF1, SREBF2, SRRT, STAB1, STAG1, STAG3, STARD6, STIMATE, STIMATE-MUSTN1, STK24, STOML1, SUPT7L, SYCE2, SYT10, TANK, TBC1D21, TCF12, TCF4, TCIM, TCTA, TCTN2, TDRD9, TFAP2B, TFR2, TIGD1, TKT, TMA7, TMED2, TMED5, TMEM102, TMEM107, TMEM115, TMEM158, TMEM17, TMEM184A, TMEM214, TMEM256, TMEM258, TMEM71, TMPRSS5, TNNC1, TPM1, TRAF3, TRAIP, TRAPPC1, TREML1, TRIP6, TRMT61A, TRMT61B, TSC22D4, TSLIG3B, TSPAN3, TTC12, TTC39A, TUSC2, TWF2, TXNL1, UBA7, UBE2Q2, UBL7, UBXN1, UCP1, UFSP1, UGT1A10, UGT1A7, UNC119B, UQCC3, UQCC5, USP19, USP28, USP3, USP4, USP40, VAMP2, VDAC2, VEPH1, VGF, VPS33A, VWCE, WDR43, WDR6, WDR7, WDR82, WIPF1, WRAP53, WT1, XRCC3, ZBTB16, ZCCHC4, ZCCHC8, ZCWPW1, ZEB2, ZFYVE16, ZFYVE21, ZMYND10, ZNF136, ZNF280D, ZNF3, ZNF503, ZNF512, ZNF513, ZNF589, ZNF664, ZNF77, ZNHIT1, ZW10

Column: 41398_2025_3585_MOESM2_ESM.xlsx-Table_S11-Unnamed_1
Genes (621): ABCA1, ABCB9, ABCG1, ABHD14B, ACACA, ACADS, ACHE, ACP2, ACTR10, ACVR2A, ADARB1, ADCY4, ADK, AGBL2, AGFG2, AKAP6, ALAS1, ALDOC, ALG10, ALOXE3, AMIGO3, AMN, AMT, AMZ2, ANAPC4, ANK1, ANKK1, ANKRD7, AP3M1, AP4M1, APEH, APH1B, ARIH2, ARL6IP4, ARSG, ASPRV1, ATG13, ATG16L1, ATP11B, ATP5MJ, ATP6V0A2, ATRAID, ATRIP, AURKB, AUTS2, AVIL, B3GAT3, B3GNT2, B3GNT4, BAG5, BEST1, BIRC2, BORCS6, BPTF, BSN, C10orf105, C12orf43, C17orf58, C18orf54, C1QTNF4, C3orf62, CABP1, CACNA1I, CACNA2D2, CAD, CADM1, CAMKK2, CAMKV, CCDC121, CCDC17, CCDC170, CCDC51, CCDC62, CCDC71, CCDC73, CCDC92, CCR3, CCR9, CD164, CDC42BPB, CDCA7, CDHR4, CDK2AP1, CDKN2C, CELF1, CELSR3, CGREF1, CHD3, CHN1, CHST10, CIAO2A, CIMAP1C, CIMIP7, CKB, CLDN25, CLDN3, CLIP1, CLIP2, CNPY4, CNTROB, COA8, COMMD1, COMMD4, COMTD1, COPS6, COQ5, COX4I1, COX6A1, CSK, CSKMT, CSTPP1, CTC1, CTTNBP2, CYB561D2, CYP1A1, CYP27A1, CYP2W1, CYP3A4, DAG1, DAGLA, DALRD3, DAND5, DAPK2, DCP1A, DDX55, DENR, DEPDC7, DHCR24, DHRS12, DIABLO, DIPK1A, DIS3L2, DNAH1, DNAJC1, DNASE2, DNM1L, DOCK9, DPEP2, DPEP3, DRD2, DUSP29, DUSP7, ECEL1, ECHDC2, EEF1G, EEPD1, EFHD1, EHBP1, EIF2B1, EIF2B4, EIF3B, EIF3D, EIF3M, EIF4E2, EIF4H, EIF5, ELFN1, ELL, EML3, EPHB1, EPHB4, EPHX4, EPO, EPS15, ESR1, EVI5, FADS1, FADS2, FADS3, FAF1, FAM120A, FAM120AOS, FAM180B, FAM228B, FARP1, FARSA, FBXL22, FBXO24, FDFT1, FEN1, FGD3, FIS1, FNBP4, FNDC4, FOLH1, FOSL2, FTH1, FXR2, GAL3ST4, GALNT1, GALNT17, GATC, GCDH, GCKR, GCOM1, GFM1, GIGYF1, GIGYF2, GINS4, GLMN, GLT8D1, GLYCTK, GMPPB, GNAI2, GNAT1, GNB2, GNL3, GOLGA6D, GOLGA7, GOLPH3L, GPAT4, GPC5, GPER1, GPN1, GPR155, GPR62, GPX1, GRAMD1C, GTF2H3, GTF2IRD1, GTF3C2, HEMK1, HERC1, HES7, HIGD2A, HIP1R, HIVEP2, HMGCS1, HMGXB4, HNF1A, HOOK2, HTR3A, HTR3B, HTRA1, HYAL1, HYAL2, HYAL3, IFRD2, IFT172, IGSF10, IHO1, IL20RB, IMP3, IMPDH2, INCENP, INKA1, INPP5D, INSIG1, INTS1, IP6K1, IP6K2, IQCE, IQSEC3, IRAG1, ISL2, ISLR2, ITGB2, ITGB6, ITIH1, ITIH3, ITIH4, KAT6B, KBTBD4, KCNAB3, KCND2, KCNJ13, KDM2B, KDM6B, KHK, KIF26A, KIF5C, KLC1, KLHDC8B, KMT5A, KNTC1, KPNA2, KRABD2, KRTCAP3, KY, KYNU, LAMB2, LAMP2, LIMK1, LINGO1, LONRF2, LOXL1, LRCH4, LRFN1, LRFN2, LRRC10B, LSMEM2, LXN, MAD1L1, MADD, MAFK, MAML3, MAN2B1, MAN2C1, MAP1LC3A, MAPKAPK3, MAPRE3, MARK3, MBD5, MBNL1, MCM7, MDGA2, MEPCE, MFSD1, MGST2, MLEC, MLF1, MLXIP, MNS1, MOGAT3, MON1A, MOSPD3, MPHOSPH9, MPI, MPV17, MRM2, MRPL33, MSL2, MSRA, MST1, MST1R, MT2A, MTA2, MTCH2, MTF2, MTRFR, MUSTN1, MYBPC3, MYBPH, MYH10, MYLIP, MYRF, NAA15, NAA38, NAALADL2, NAT16, NCF4, NCK1, NCKIPSD, NDUFAF3, NDUFC1, NDUFS3, NEGR1, NEIL1, NEK4, NEU2, NFIL3, NGEF, NICN1, NINJ1, NISCH, NKX6-3, NLGN1, NME6, NMS, NNMT, NPEPPS, NPRL2, NR1H3, NRBP1, NRDC, NT5DC2, NUDT1, NUP160, NXPE2, NYAP1, OASL, OGFOD2, OLA1, OPCML, OR4A47, ORAI1, ORC4, OTX1, P2RX4, P2RX7, P2RY12, P4HTM, PAFAH1B2, PALLD, PANX2, PAQR6, PAQR8, PARP3, PARVB, PBRM1, PCCB, PCOLCE, PDCD6, PDCD7, PDCL3, PDK1, PDK2, PER1, PFAS, PHF2, PICALM, PILRB, PITPNM2, PKHD1, PLA2G1B, PLB1, PLD3, PLET1, PLIN4, PLOD3, PLXNB1, PML, POFUT2, POM121, POP5, POP7, PPCDC, PPM1G, PPM1M, PPP1CB, PPP1R13B, PPP2R3A, PRKCB, PRRG4, PSMD14, PSMG3, PSTPIP1, PTK2B, PTPMT1, PTPN9, PTPRJ, PTTG1IP, PTX3, QPCT, QRICH1, QSER1, RAB27B, RAB8B, RAD23A, RANGRF, RAPSN, RARRES1, RASGRP1, RASSF1, RBKS, RBM5, RBM6, RBMS1, RCOR1, RELN, RFC2, RFLNA, RFT1, RFX7, RGL2, RHOA, RILPL1, RILPL2, RNASEH2A, RNF10, RNF123, RPAP2, RRP9, RSRC1, RSRC2, SACM1L, SAMD8, SAP25, SATB1, SBNO1, SCAMP5, SCD, SCGB1A1, SCGB1D4, SCOC, SCRN3, SEMA3F, SF3B6, SFMBT1, SFRP1, SHBG, SHOX2, SIN3A, SIRT4, SLC12A9, SLC22A1, SLC25A20, SLC25A35, SLC35A5, SLC35G2, SLC39A13, SLC4A1AP, SLC5A6, SLC6A12, SLX9, SMOX, SNORC, SNRNP35, SNUPN, SNX1, SNX17, SNX33, SNX8, SOFU1, SORCS3, SOX2, SP9, SPACDR, SPATA31H1, SPCS1, SPG21, SPI1, SPINK8, SPPL3, SQLE, SREBF1, SREBF2, SRRT, STAB1, STAG1, STAG3, STARD6, STIMATE, STIMATE-MUSTN1, STK24, STOML1, SUPT7L, SYCE2, SYT10, TANK, TBC1D21, TCF12, TCF4, TCIM, TCTA, TCTN2, TDRD9, TFAP2B, TFR2, TIGD1, TKT, TMA7, TMED2, TMED5, TMEM102, TMEM107, TMEM115, TMEM158, TMEM17, TMEM184A, TMEM214, TMEM256, TMEM258, TMEM71, TMPRSS5, TNNC1, TPM1, TRAF3, TRAIP, TRAPPC1, TREML1, TRIP6, TRMT61A, TRMT61B, TSC22D4, TSLIG3B, TSPAN3, TTC12, TTC39A, TUSC2, TWF2, TXNL1, UBA7, UBE2Q2, UBL7, UBXN1, UCP1, UFSP1, UGT1A10, UGT1A7, UNC119B, UQCC3, UQCC5, USP19, USP28, USP3, USP4, USP40, VAMP2, VDAC2, VEPH1, VGF, VPS33A, VWCE, WDR43, WDR6, WDR7, WDR82, WIPF1, WRAP53, WT1, XRCC3, ZBTB16, ZCCHC4, ZCCHC8, ZCWPW1, ZEB2, ZFYVE16, ZFYVE21, ZMYND10, ZNF136, ZNF280D, ZNF3, ZNF503, ZNF512, ZNF513, ZNF589, ZNF664, ZNF77, ZNHIT1, ZW10

Column: 41398_2025_3585_MOESM2_ESM.xlsx-Table_S12-Unnamed_8
Genes (52): ADARB1, AGBL2, AKAP6, ARIH2, AUTS2, BPTF, CADM1, CAMKV, DAND5, EPHB4, ESR1, FADS2, FAF1, GIGYF2, GOLGA7, GPN1, GTF2IRD1, HERC1, HIVEP2, IQSEC3, LARS2, LINGO1, LONRF2, LRFN2, MAD1L1, MAML3, MBD5, MBNL1, MPHOSPH9, NLGN1, OPCML, PHF2, PPP2R3A, QSER1, RASGRP1, RBMS1, RELN, SAMD8, SFMBT1, SIN3A, SORCS3, SPPL3, STK24, TANK, TCF12, TCF4, TMEM17, TMPRSS5, TRAF3, TYW1B, VAMP2, ZCCHC4

Column: 41398_2025_3585_MOESM2_ESM.xlsx-Table_S13-Unnamed_7
Genes (48): ADARB1, AGBL2, AKAP6, AUTS2, BPTF, CADM1, CAMKV, DAND5, EPHB4, ESR1, FADS2, FAF1, GIGYF2, GOLGA7, GPN1, GTF2IRD1, HERC1, HIVEP2, IQSEC3, LARS2, LINGO1, LONRF2, MAD1L1, MAML3, MBD5, MBNL1, MPHOSPH9, NLGN1, OPCML, PHF2, PPP2R3A, QSER1, RASGRP1, RBMS1, RELN, SAMD8, SFMBT1, SIN3A, SORCS3, SPPL3, STK24, TANK, TMEM17, TMPRSS5, TRAF3, TYW1B, VAMP2, ZCCHC4

Column: 41398_2025_3585_MOESM2_ESM.xlsx-Table_S14-Table_S14_Identified_genes_associated_with_GMV_change_in_T2DM
Genes (187): ABCA1, ACACA, ACHE, ACVR2A, ADCY4, AKAP6, ALDOC, ALG10, AMZ2, ANAPC4, ANK1, AP3M1, AP4M1, ASPRV1, AUTS2, AVIL, B3GNT4, BPTF, BSN, C10orf105, C12orf43, C17orf58, CABP1, CACNA2D2, CAMKV, CCDC121, CCDC92, CDC42BPB, CDK2AP1, CELF1, CELSR3, CGREF1, CHD3, CHN1, CLIP1, CLIP2, COMMD1, COQ5, CSK, CTC1, DAG1, DAGLA, DEPDC7, DHCR24, DHRS12, DIABLO, DNAJC1, EEPD1, EFHD1, EHBP1, EIF3D, EIF4E2, EIF5, EVI5, FADS2, FADS3, FAM120A, FARP1, FBXO24, FEN1, FOSL2, GALNT17, GCDH, GIGYF2, GNB2, GOLPH3L, GPAT4, GPER1, GPR155, GPR62, HEMK1, HERC1, HIVEP2, HTRA1, HYAL3, INPP5D, INTS1, IP6K2, ISLR2, KHK, KLHDC8B, KMT5A, KNTC1, KPNA2, LAMP2, LIMK1, LINGO1, LONRF2, LOXL1, LRFN2, MADD, MBD5, MCM7, MFSD1, MGST2, MON1A, MOSPD3, MPI, MSRA, MTF2, MYBPC3, MYLIP, MYRF, NAA38, NAT16, NDUFAF3, NEGR1, NICN1, NINJ1, NISCH, NRDC, OTX1, P4HTM, PAFAH1B2, PANX2, PAQR6, PAQR8, PARP3, PDCD6, PDCL3, PDK2, PICALM, PITPNM2, PLB1, PLD3, PLIN4, PLOD3, PLXNB1, PPM1G, PPM1M, PPP1R13B, PRKCB, PTK2B, QPCT, RAB27B, RAD23A, RBKS, RBM5, RBMS1, RELN, RFC2, RILPL2, RSRC1, RSRC2, SACM1L, SCD, SCGB1A1, SF3B6, SIN3A, SLC12A9, SLC25A20, SLC39A13, SLC5A6, SLC6A12, SNORC, SNRNP35, SNUPN, SNX1, SORCS3, SPINK8, SPPL3, STOML1, SUPT7L, SYT10, TCF4, TCIM, TDRD9, TKT, TMEM107, TMEM158, TMEM17, TMPRSS5, TPM1, TRAIP, TRMT61B, TTC39A, TXNL1, UBE2Q2, USP4, VDAC2, VWCE, WDR6, WIPF1, ZCWPW1, ZMYND10, ZNF503, ZNF664

Column: 41398_2025_3585_MOESM2_ESM.xlsx-Table_S15-Table_S15_Identified_genes_associated_with_GMV_changes_in_MDD
Genes (285): ABCA1, ACACA, ACHE, ACTR10, ACVR2A, ADARB1, ADCY4, AKAP6, ALDOC, ALOXE3, AMIGO3, AMZ2, ANK1, ANKK1, ARIH2, ARSG, ASPRV1, ATP11B, ATP6V0A2, AUTS2, AVIL, B3GAT3, B3GNT2, B3GNT4, BIRC2, BSN, C10orf105, C17orf58, C18orf54, C1QTNF4, CACNA1I, CACNA2D2, CADM1, CAMKV, CCDC121, CCDC51, CCDC92, CD164, CDC42BPB, CDK2AP1, CDKN2C, CELF1, CELSR3, CGREF1, CHD3, CHN1, CLDN3, CLIP1, CLIP2, CNTROB, COMMD4, COMTD1, COPS6, CSK, CSKMT, CTC1, CTTNBP2, CYP27A1, DAGLA, DCP1A, DENR, DHRS12, DIABLO, DIS3L2, DRD2, DUSP7, EEPD1, EFHD1, EHBP1, EIF3D, EIF3M, EIF4E2, EIF5, EPHX4, EVI5, FADS3, FAF1, FAM120A, FAM120AOS, FAM228B, FARP1, FBXO24, FEN1, FGD3, FNDC4, FOSL2, FTH1, FXR2, GALNT17, GFM1, GIGYF2, GNB2, GOLPH3L, GPC5, GPER1, GPN1, GPR155, GPR62, GPX1, GTF2IRD1, HEMK1, HERC1, HIP1R, HMGCS1, HTR3B, HYAL2, HYAL3, IFRD2, INCENP, INPP5D, INSIG1, INTS1, IP6K1, IP6K2, ISLR2, KCNAB3, KLHDC8B, KNTC1, KPNA2, KRTCAP3, KYNU, LAMP2, LIMK1, LINGO1, LONRF2, LOXL1, LRFN2, LRRC10B, MAML3, MAPKAPK3, MBD5, MCM7, MDGA2, MFSD1, MGST2, MLF1, MNS1, MON1A, MSL2, MSRA, MTA2, MTF2, MYBPC3, MYH10, MYLIP, MYRF, NAA38, NCK1, NCKIPSD, NDUFAF3, NDUFC1, NEGR1, NGEF, NICN1, NINJ1, NISCH, NME6, NRBP1, NUP160, OGFOD2, OLA1, OPCML, ORC4, OTX1, P2RY12, PAFAH1B2, PANX2, PAQR6, PAQR8, PARP3, PBRM1, PCOLCE, PDCL3, PDK2, PHF2, PICALM, PITPNM2, PLB1, PLD3, PLIN4, PLOD3, PLXNB1, POFUT2, PPCDC, PPM1M, PPP1R13B, PSMG3, PTK2B, PTPMT1, PTTG1IP, PTX3, QPCT, RAB27B, RAPSN, RASGRP1, RBKS, RBM5, RBM6, RBMS1, RELN, RFC2, RFT1, RGL2, RILPL1, RILPL2, RNASEH2A, RNF10, RSRC1, RSRC2, SACM1L, SAMD8, SATB1, SBNO1, SCD, SCGB1A1, SF3B6, SFMBT1, SIN3A, SIRT4, SLC12A9, SLC25A20, SLC35A5, SLC35G2, SLC39A13, SLC5A6, SLC6A12, SNORC, SNRNP35, SNX1, SOFU1, SORCS3, SPCS1, SPINK8, SPPL3, SQLE, SREBF2, STAB1, STAG1, STAG3, STOML1, SUPT7L, SYT10, TANK, TCF12, TCF4, TCIM, TCTA, TDRD9, TKT, TMEM107, TMEM158, TMEM17, TMEM214, TMPRSS5, TNNC1, TPM1, TRAIP, TRMT61B, TSC22D4, TSPAN3, TTC12, TTC39A, TUSC2, UBE2Q2, UNC119B, USP19, USP3, USP40, VDAC2, VWCE, WDR6, WDR7, WIPF1, ZBTB16, ZCCHC4, ZCCHC8, ZCWPW1, ZFYVE16, ZFYVE21, ZMYND10, ZNF136, ZNF3, ZNF512, ZNF664, ZW10

Column: 41398_2025_3585_MOESM2_ESM.xlsx-Table_S16-Table_S16_Identified_genes_associated_with_GMV_changes_in_T2DM_and_MDD
Genes (153): ABCA1, ACACA, ACHE, ACVR2A, ADCY4, AKAP6, ALDOC, AMZ2, ANK1, ASPRV1, AUTS2, AVIL, B3GNT4, BSN, C10orf105, C17orf58, CACNA2D2, CAMKV, CCDC121, CCDC92, CDC42BPB, CDK2AP1, CELF1, CELSR3, CGREF1, CHD3, CHN1, CLIP1, CLIP2, CSK, CTC1, DAGLA, DHRS12, DIABLO, EEPD1, EFHD1, EHBP1, EIF3D, EIF4E2, EIF5, EVI5, FADS3, FAM120A, FARP1, FBXO24, FEN1, FOSL2, GALNT17, GIGYF2, GNB2, GOLPH3L, GPER1, GPR155, GPR62, HEMK1, HERC1, HYAL3, INPP5D, INTS1, IP6K2, ISLR2, KLHDC8B, KNTC1, KPNA2, LAMP2, LIMK1, LINGO1, LONRF2, LOXL1, LRFN2, MBD5, MCM7, MFSD1, MGST2, MON1A, MSRA, MTF2, MYBPC3, MYLIP, MYRF, NAA38, NDUFAF3, NEGR1, NICN1, NINJ1, NISCH, OTX1, PAFAH1B2, PANX2, PAQR6, PAQR8, PARP3, PDCL3, PDK2, PICALM, PITPNM2, PLB1, PLD3, PLIN4, PLOD3, PLXNB1, PPM1M, PPP1R13B, PTK2B, QPCT, RAB27B, RBKS, RBM5, RBMS1, RELN, RFC2, RILPL2, RSRC1, RSRC2, SACM1L, SCD, SCGB1A1, SF3B6, SIN3A, SLC12A9, SLC25A20, SLC39A13, SLC5A6, SLC6A12, SNORC, SNRNP35, SNX1, SORCS3, SPINK8, SPPL3, STOML1, SUPT7L, SYT10, TCF4, TCIM, TDRD9, TKT, TMEM107, TMEM158, TMEM17, TMPRSS5, TPM1, TRAIP, TRMT61B, TTC39A, UBE2Q2, VDAC2, VWCE, WDR6, WIPF1, ZCWPW1, ZMYND10, ZNF664

Column: 41398_2025_3585_MOESM2_ESM.xlsx-Table_S17-Table_S17_The_details_of_genes_identified_by_expression-trait_association_analysis; 41398_2025_3585_MOESM2_ESM.xlsx-Table_S17-Unnamed_1; 41398_2025_3585_MOESM2_ESM.xlsx-Table_S18-Unnamed_1
Genes (9): FADS3, GIGYF2, KPNA2, LONRF2, MON1A, NEGR1, NICN1, PLXNB1, SPPL3
